Paper: PMC4177294
Gene lists read by software from the paper's tables and supplementary files (Rummagene). Names were converted to human gene symbols, whatever the organism studied; row order is not kept.

Column: nihms622928.pdf-1-Unnamed_0
Genes (13): ARHGAP5, BCL11A, CAPRIN1, CSDE1, DLL1, FAM8A1, GTPBP4, LTN1, MYT1L, NAA15, NAXD, NCKAP1, NFIA

Column: NIHMS622928-supplement-1.pdf-4-CHD1L
Caption: 11,255 new controls providing enhanced power to detect large-scale, potentially pathogenic deletions and duplications (**Supplementary Table 1**)
Genes (14): CHD1L, CYFIP1, DIP2A, DNM3, DYRK1A, FOXP1, GRIN2B, KANSL1, MAPT, MBD5, NRG3, NRXN1, PTEN, SCN1A

Column: NIHMS622928-supplement-1.pdf-5-SCN2A
Caption: 11,255 new controls providing enhanced power to detect large-scale, potentially pathogenic deletions and duplications (**Supplementary Table 1**)
Genes (5): SCN2A, SETBP1, SOX5, TTC21B, ZMYND11
